Paper: PMC6318312
Gene lists read by software from the paper's tables and supplementary files (Rummagene). Names were converted to human gene symbols, whatever the organism studied; row order is not kept.

Column: 41467_2018_7867_MOESM2_ESM.xlsx-Figure_1-Heatmap_Z-scores
Caption: Source Data
Genes (10): SLC34A1, PIP5K1B, BCAS3, LRP2, SPTBN1, DPEP1, GP2, LARP4B, UMOD, MPPED2
